Paper: PMC7020588
Gene lists read by software from the paper's tables and supplementary files (Rummagene). Names were converted to human gene symbols, whatever the organism studied; row order is not kept.

Column: 12931_2020_1314_MOESM1_ESM.xlsx-SS-Gene
Caption: A flowchart of the study design is shown in Fig. **1**  Additional file 1: Table S1. Clinical information on study participants. Table S2. List of 2023 variants used for case–control analysis in Tibetan population. Table S3. List of 166 gene variants significantly associated with PPHN (P < 0.001) identified in the Tibetan population. Table S4. List of pathways enriched in the 166 variants identified in the Tibetan population. Table S5. List of 237 hypoxia-related genes studied in the Han population. Table S6. List of 413 variants significantly associated with PPHN (P < 0.05) identified in the Han population. Table S7. List of 21 population-specific variants significantly associated with PPHN (P < 0.05)
Genes (1330): SECISBP2L, VPS33B, IGSF10, SYT6, STMN4, TSPAN13, CCDC68, CCNL2, PDE4DIP, INPP4B, TAFA2, POLR2C, MTAP, DEFB129, OR10H5, CCDC38, OSTF1, SIRPD, SLC22A1, RAB11FIP2, STK38, NOP58, ZZEF1, ST13, SLC37A1, LHB, SIRPG, KYAT3, ACVR1B, CCL3, BRIP1, OR6Y1, IQGAP2, URB2, SUFU, KLRC3, RPS6KA2, OR2M3, HEATR3, TTLL1, ZDHHC7, OLAH, TMEM175, HSF5, OR2M7, SSR3, SFT2D2, COL5A3, SPP1, FAM120A, PSME4, PODXL, LARP1B, TSPAN3, RGS12, OSBPL3, DUOX1, GZMB, EP300, CAPN9, EYS, ELSPBP1, LAMC2, LRRFIP2, IL6, SFTPB, UGT1A8, EML1, MED12L, SYNJ1, ZNF57, UFC1, IFNAR2, DCDC2, PRR21, SUPT20H, SORL1, MS4A14, AFP, QTRT1, EDAR, GSTM5, CEP55, KRT74, CHRNA9, NEIL2, LZTR1, ZNF470, ENPP5, CYP2C18, PBOV1, RECK, PSTPIP2, PTPRM, ZMAT1, PM20D1, MAP2K6, POLR1B, CHD6, ELF5, KIF16B, IDE, STK31, NR2C1, OR4D6, LNPEP, NGEF, CTNNAL1, CEP104, NACA, KIR3DL2, PKLR, SLC2A1, AKT1, PTGR2, FGA, MS4A13, PTGR1, PNPT1, SAP130, EXPH5, NR4A3, CSNK1A1L, DNAI4, MS4A10, CPAP, PDCD1LG2, ZAR1, CDH17, OR5K3, GON4L, BPIFB4, MDN1, CEACAM8, ETNPPL, TLN2, MPZL3, VPS41, SVIL, RCVRN, CHGA, SSX5, MFAP1, MYDGF, ZNF160, ACYP2, NMUR2, FMR1NB, PRKX, BMPER, DCUN1D4, SYTL4, CDRT4, OR11G2, HACE1, RFPL3, ZSCAN12, ARHGAP18, SACS, PTCD3, RFC5, TMEM165, SIDT1, BNIP3L, MBTPS2, ZNF132, SH3D19, RAB18, OPN1LW, MTREX, KRT34, SLC24A4, NOP53, SSX2IP, SPAG9, ADGRF5, PIWIL3, TRIML1, KIR2DS4, CCDC50, CSGALNACT1, PLB1, PPP2R2A, KLRD1, CAPRIN2, ERAP2, SLC22A25, OR2M2, EVI5, LCT, BTLA, AMTN, SP1, CHN2, PDIA6, RNF10, OR4M1, SAE1, TRMT11, PTK2, PRB4, PDGFD, TULP3, MS4A6E, ICOS, ZMYND10, PEX11A, RAN, PPP1R2, PSMB3, OSBPL1A, GRID2, NUP88, OR5H14, MCM3, DPPA4, ZNF398, PIK3C2A, RNPEP, SF3B1, SAP18, DDX11, ADCY10, UGT1A4, NME9, CLEC12A, CYP2A7, TMCO5A, PSG5, FYB2, TOR1A, KPNB1, CALR3, CFAP206, NUF2, SLC7A14, ST3GAL4, KLHDC4, ACACA, GBP5, GPCPD1, NCAPD2, OR4C15, PI4K2A, ADAMTS9, OR8U3, LYLDT1, DMKN, NDST1, ATP11A, AHSA1, ZSCAN2, IQGAP1, DOCK5, OR10X1, CGB7, COL9A1, OR10AD1, ZC3HAV1, NLRP14, CWF19L1, NLRP8, TRPM8, UTP4, AASDH, GALNT15, NEDD4, PDE5A, GALNT8, SLIT3, E2F7, PRKCE, SLC25A51, EVC, MCTP1, TM2D3, ZNF610, TXNL1, PDXDC1, MTMR3, TMTC1, REG3G, XYLB, HK2, ME1, CDHR5, WBP2NL, KLHL6, NID2, DOP1A, WDR48, RIC3, UBC, HPGDS, COQ7, SPAG17, FGL1, AXDND1, MMADHC, ARMC1, MACF1, KCNH5, SMARCA2, RLIG1, DYNC1H1, DHX35, PPFIBP2, POSTN, CYP24A1, NUP133, DNAH8, DEFB123, ADGRF4, SLC9A8, MDH1B, CD8B, DCC, TSPAN9, MEPE, CACNA1D, GSTA1, ABHD12B, DCBLD1, HIBCH, OR2AK2, SLCO1C1, GPATCH4, HEATR5B, ALDH1L2, G6PC2, RNF34, MRGPRX1, SCD, PTPN3, EIF4G2, F5, CASQ2, IFT52, SYK, LILRA2, ZNF512B, VPS53, RAI14, TPTE, ZNF600, SCGB1D1, NOMO1, ANGPT1, CENPE, CHMP4A, SLC13A4, CLEC18B, OR4K17, KLRC1, ADAMTS3, SLC17A4, RPN1, RNF212, APOB, PSG11, SEMA3E, TAS2R4, UTRN, DISP1, NARS2, VAMP8, CASP1, KIF1B, PPIH, DGKH, HBS1L, SPATA46, MMP27, ALK, ZNF304, SDAD1, TF, THUMPD1, LARS2, POLN, ABCB5, DNAAF11, RXFP2, DMAC2L, MS4A2, MTR, RBM26, ZNF625, CASD1, C10orf120, CARD16, EEA1, ABCA12, ALPK2, DUSP5, SRBD1, TAS2R8, ZNF561, RASSF2, GATA4, FLT3, NAA20, VEPH1, RPTOR, SATL1, SCP2, THUMPD3, CLMN, PIEZO2, CRY1, JAML, PCNX1, CD276, STYK1, MTO1, ZNF19, GRB14, SLC5A7, PGA3, BEND7, ARHGAP28, CD3E, OR10G9, OR1L1, ACIN1, OR4K1, AGL, VPS36, ZNF644, TAB3, KRT23, VPS13C, NPR2, KCNA10, FERMT2, DGKG, OR10H4, CELA2B, PLOD3, SLC14A2, TPCN1, SVOPL, IL17RA, PSG6, NIPAL2, CNGB3, DUSP22, OR4K5, MPHOSPH6, SLC18A2, NDUFA10, PIGW, HERC5, SCN3A, SULT1A2, CRYGN, TEX15, ZNF224, CEP350, HBB, PLEKHS1, COPS9, ADAMDEC1, ABCA1, CFTR, PTPRE, CEP70, NPC1, AHSP, PON3, NAA10, WDR44, PSME2, KRIT1, SNRNP25, MYNN, BCLAF1, SCN10A, PDE1C, ARNT, RAB23, EFCAB6, OR4M2, PHF11, DUOX2, RICTOR, LOXHD1, ZNF112, BTBD16, TMEM135, SEH1L, GBP7, C1orf52, ZMYND12, TASOR, FFAR3, DDX1, SLC22A7, PSMC3IP, POLR2B, RFTN1, SLC26A3, SELE, LYZL2, ZNF816, WDR88, SLC5A12, IL7R, ZNF155, DHTKD1, HEATR1, CRYZ, STARD3NL, GYS2, SUGT1, OR5D13, WSB1, CPA4, ITGA8, GNL2, LRP2BP, TNIP3, FGD6, MAB21L3, BAZ1A, UBE3B, KLRC2, TRAPPC9, MAP3K3, ALDH3A2, SHTN1, UTP15, NSL1, EPAS1, ANO4, CHORDC1, HRNR, PDZRN4, NPSR1, TLCD5, LRP4, HYOU1, NPY, KRTAP21-2, CCDC93, ATG13, SLC38A9, MAPK14, ZNF28, SLC22A16, MTOR, CYP19A1, CALCOCO2, SLC38A4, PTER, MAP2K3, WNK1, FAM120B, NEK4, CDH11, STK33, C5, KCNAB2, CTSF, ZNF468, SLC44A5, CILK1, SCUBE2, AZIN1, FPR3, TBXAS1, EDRF1, KNG1, PZP, HERC3, PFAS, YWHAE, KDM6A, LGALS9C, USP25, DRD1, TNPO3, BBS10, SEC61A2, LAMA4, WNT2, SORCS3, TTC3, ESYT2, VLDLR, PPARGC1A, TBP, WSCD1, CNOT1, KRTAP9-4, LIPH, MYH9, ITGA2, STRADB, TRPM6, HFE, PLG, TXNDC2, OR5H15, PRKG1, DPY19L3, ATRN, OR52E4, ZNF443, CKAP5, PRDM15, DENND3, FOXP1, ZNF438, OR4K15, ROS1, CHAF1B, ADAT1, CYP4A11, MUC15, PIK3CG, ANAPC1, PLAU, PNLDC1, PLK2, PLA2G4C, TMBIM6, MSH3, NDC1, AUH, SLC38A6, JAK2, CCDC112, MUC13, LPCAT2, SLC10A2, HK1, RFX6, UBP1, DCLK1, MAP6, PCDHB13, TNR, PPEF2, COL14A1, ALOXE3, DRC9, TAS2R5, APPL2, WDR53, YME1L1, ATP9B, NVL, EYA1, KIF18A, ABRAXAS1, LILRA1, GABBR2, TMEM260, INO80, BLVRA, GLRX3, PIWIL4, CDCA2, KMT2C, MS4A7, OR4N4, UIMC1, CCNY, SLC24A3, ZNF761, MYH8, NIPAL3, TECTB, ZNF701, OR8J1, OR6C65, SPANXN5, ADAMTS2, TEP1, ZNF227, MCC, RETREG2, GAB2, NNT, BTNL8, ITGBL1, ARHGEF10, FMN2, KCNT2, OR10K2, RPGR, SFXN1, PDPN, LAMC1, RABGAP1, GRIK4, GNG12, CORO2A, ASPN, LAMA1, ANK3, SAMD9, TMEM131L, OR10G8, ADAM28, ACTR8, PIP4K2A, RB1CC1, SBNO1, ESF1, EIF5A, CDK7, UBE3C, GPC5, CYP4A22, BRD8, ZNF512, KIF14, SLC4A7, CTDP1, SLC22A8, CD226, OR2L8, NDNF, TNRC6A, ACOXL, EDNRA, DNAH3, MPP1, TBC1D31, OR2T6, PI4KA, WDHD1, CTNNB1, OR10H3, HJURP, SLC24A5, SETX, CDK15, TMEM106B, ANGPT2, DUOXA1, GNAQ, OR1S1, USP30, SLC6A5, PDE8A, ANP32D, GOT1, MTRR, AHNAK, PLA2G5, ZNF616, PPIE, SPATA22, NOP14, VPS13A, FAS, FAM135B, GAL3ST4, RAET1E, GSTM1, OR10G4, MYH3, RECQL, GPI, CDH12, XPNPEP2, SLCO3A1, ZNF256, INPP5F, ILKAP, ARID4B, ARHGAP24, FSCB, ADAM12, ATP9A, NRCAM, TNMD, MS4A5, RAB27A, PRKD3, FOCAD, KRAS, ARFGEF2, ZFYVE16, CFAP44, RAB14, EXOSC10, TNFRSF10A, AGTPBP1, DNAL4, CAPSL, KALRN, CKMT1A, DNMBP, FSTL5, ASPA, GRM8, ELAPOR1, PRAMEF2, TOR1AIP1, SLC12A1, PUM3, STT3A, ENO1, OR4N2, MAGEA10, LIPT1, ATP5MC1, TAS2R7, USP33, UACA, SRGAP3, DMXL1, PRB1, TMPRSS11A, ZNF442, LEP, CCDC177, FBN2, PRDX4, FLG, PIK3C2B, GPAM, LPAR2, UGT1A5, SFXN4, COG5, NETO1, WDR11, PREX2, ULBP3, NAALAD2, TRPC4AP, TNC, NTAQ1, ART3, HSD17B12, SNRPA1, MS4A4A, METTL21A, RAB22A, GPR158, GSTM4, PFKM, PHAF1, OR13C8, CTSC, MKI67, CYP3A4, CXCL16, STAG3, SLC35B4, VIRMA, DGKI, ARNT2, MT1B, MOV10L1, OSBPL11, OR10G7, FLG2, USH2A, PGLYRP4, FOXN1, TTC12, FAM114A1, TOMM70, SAXO6, EXT2, BLMH, TCP10L, FBXO38, HRH4, SEPTIN4, SLC25A39, SNX5, CCAR1, TTN, FANCI, CERKL, PIK3R1, MUC7, CSF1, CYP2C19, ZMYM5, MYO3A, PHIP, MXRA5, FAM151B, ZNF614, NOA1, TRAF3, MYOM2, GABRR2, NOX4, NALCN, SSX3, OLFML2B, UGT8, SLC9D1, RBMXL1, OR2T4, ZNF221, EGF, RSL1D1, GRK4, NT5C3B, TMC2, RNF17, TPCN2, TMEM182, SNCA, SKA3, IMPACT, APEH, KLHDC10, SLC7A7, NKAPL, CUL4A, CPED1, KAT5, STX8, DHRS4L2, ZNF347, OR5L1, OCRL, DSG3, FARS2, UNC5C, AP3B1, SCGN, ANTXR1, IL15RA, ECI2, ASAP2, LIMCH1, PARVG, PANK1, ZNF276, SF3A3, OR2M5, C4BPB, DCAF12, SFRP4, SCN1A, GUCY1A1, HADHB, NAP1L1, GABRR1, SORBS1, IL2RA, SND1, CLEC4E, MANSC1, NAMPT, TAS2R20, CATSPER1, PLCH1, EML4, REG3A, KLHDC2, SLC1A1, GSTA2, ZNF280A, PAGE2, MTHFD1L, ELF1, KRT6C, OR4C46, SAMM50, SNX7, IKBIP, SLC15A2, CPS1, PAAF1, MRGPRX4, MYBL2, KRT72, LIG1, ITGB1, TMBIM1, TEX14, NOL10, PDE10A, ACER2, CRNKL1, RRP7A, AK7, MICAL2, TDRD7, CEACAM7, SLC25A13, SGIP1, SNW1, MYEF2, EPHB4, PDILT, ARHGAP1, TRMT6, CD109, CSDE1, AFDN, MUC17, SERAC1, CDC14A, ATP11C, YAE1, MAN1A1, RAET1L, ADARB2, TTF1, SOS2, PCTP, RBM3, ASZ1, FANCA, NT5C3A, OR5H6, PIGR, UTP14C, SLC16A1, IL31RA, SLFN11, CFAP43, BTN2A1, NEO1, HTATIP2, CST9L, BRCA1, MLEC, MRGPRX3, STAB2, ZNF565, TRIP6, TDRD9, CEP43, SEMA3A, SLC4A1, MYH2, RSPO2, TMEM117, PNMA8A, AGXT2, ZNF223, RMC1, CALB1, SLC60A1, LAMA2, PLXNC1, DMD, NIN, WDR3, DLST, SYNE1, CFH, SLC5A3, NUP205, SMAP2, PUS3, FGGY, IFNA5, EPSTI1, OXNAD1, CDK5RAP2, CYP4V2, SLC31A1, GOLGB1, CPO, USP39, TTC39B, ZNF584, CLHC1, ASAP1, PSG2, LUZP1, OR1N2, FCGR2A, LAMP3, CARD8, SRSF6, STIL, ELP1, SLC41A2, GABRA3, KIR3DL3, SCLT1, CRIPTO, UCHL3, RAB10, CACNA2D1, RAB2A, UBASH3B, SORD, PRSS1, MIB1, ODF2L, RFX3, MFSD1, CR2, UGT1A3, DNAI3, EXD2, STK17A, TMPRSS11F, TAF1L, DISC1, TSNARE1, SPANXN1, DNALI1, LRP1B, NEFH, EFCAB13, UBQLNL, MCMBP, CHST10, AKR1C2, OR4C16, EMCN, CA2, MAP4K3, ZNF77, PATJ, DUSP19, UQCRQ, ANAPC4, AKR1C4, KLRC4, IL17RD, ZNF615, ZNF280B, HIF1AN, POLR2A, CYP2C9, ACSM2B, MCUR1, OTX1, SIRPB1, CCL4, ARHGAP42, TRIM25, CCDC6, UGGT1, ECE1, USPL1, MYLK4, SULT1A1, OR6C68, MORC1, BAX, SLC12A6, ITIH1, PIP4K2B, POLR3A, ST6GAL2, UBE2NL, BPIFC, UBE4B, C10orf90, GHR, COL1A1, NOS2, NACA2, SERPINB5, GATM, OR1I1, ANXA7, ZNF426, KCTD3, SCEL, IL17RB, CEACAM6, NAV2, HSD17B7, CNTN3, ARID3B, COQ10B, CNDP1, VEGFA, KHDRBS2, BPIFB3, DSC1, RPS21, RGS6, UGT1A7, MRPS27, ATP5PB, NMS, PDE8B, IFNA4, MLLT3, DGUOK, DCHS2, GABRP, OTOR, PLD2, OR2T34, GSTA5, TAAR6, NUCLEOLIN, PKHD1, R3HDM1, DOCK2, MSH6, PABPC1, CUL7, NANS, MYBPC1, MAGEC1, HMGB1, EFHB, CDC16, PNPLA3, WRN, SERPINB8, OR2L3, OR4C3, TEK, HECW2, LRRK2, PKD1L1, ATP10D, PCNX4, CATSPERG, OR5AU1, XAGE3, FTSJ3, FRMD5, XPNPEP1, PSG1, GNL3, ASXL1, ANXA8L1, TMED6, ZNF519, ZBTB41, SPANXN2, RNF121, SPARCL1, TRIM41, LDHB, IARS1, CRISPLD2, HTR2C, UBN1, GOLGA1, LGR5, NIPSNAP3A, TMOD1, FBXO16, VWA2, SPATA16, SFPQ, ZNF33B, DCAF16, GNAS, STXBP3, DLC1, ARHGAP19, OR6Q1, MCCC2, SAMD12, CST2, GIGYF2, RNF130, UBAP2, SLC7A2, CAST, KRT6B, TUBA4A, CSE1L, PRELID2, TIMELESS, MTERF4, SETD2, DNASE1L3, RBL2, CASP5, FDFT1, TMPRSS3, OR1L4, TRPM3, OR14C36, LRRC3B, ENTPD6, SLC13A1, GCC1, ACSS3, ANO3, SASS6, HFM1, USP44, NRAP, EXOSC8, DDX47, ZNF530, DDX4, SNX31, LPP, FAM120AOS, AKR1C3, ZNF658, LGALS9, TGFBR3, C3orf62, EPB41L5, OR13D1, USP16, TMEM45A, ZFAND4, TMEM128, ABCG5, OR5D14, ZNF518B, SLC68A1, TBC1D17, GDA, PSG8, FARP1, AIFM1, EXOC1, ACE, SEPSECS, TMEM87B, JAG1, MRTFA, KDM4C, LILRB2, ZNF354A

Column: 12931_2020_1314_MOESM1_ESM.xlsx-S3-Gene
Genes (120): HMGB1, MUC17, FANCA, PAGE2, GAL3ST4, RBMXL1, CDK15, SLC5A3, IQGAP1, KRT6B, EP300, UBQLNL, PSMB3, SYTL4, COL1A1, PNLDC1, HYOU1, GOLGA1, ILKAP, NT5C3A, MDH1B, DUOXA1, SLC24A3, TEX14, MS4A4A, SPATA46, ZNF155, FAM120B, IL6, LDHB, KLRC3, CARD16, OR10X1, CUL4A, ZMAT1, POLR2A, OR6Y1, NETO1, NAA10, GNAQ, MYBL2, ACVR1B, DSG3, GSTM4, CYP4A22, FSTL5, ADGRF4, CHGA, DISP1, HEATR1, MAGEA10, KAT5, NAMPT, SKA3, ZNF276, SLC26A3, TAB3, EGF, LARS2, STRADB, ARNT2, ALPK2, RRP7A, XYLB, METTL21A, INO80, CPS1, SPANXN5, CLEC18B, SFTPB, DISC1, LPAR2, GSTA5, SORD, MYEF2, VEGFA, HRNR, HFE, KMT2C, ESF1, BAX, KLRD1, BCLAF1, OR1N2, KCNH5, KLRC1, OR11G2, NMUR2, SLC25A39, SND1, HECW2, FLG, CTSF, NDST1, ZNF221, SNCA, KRAS, NPY, HTR2C, MRGPRX3, IL17RD, RB1CC1, FYB2, LYLDT1, ACE, GATA4, NIN, TMEM182, GON4L, LRRFIP2, LCT, PDCD1LG2, OR5H6, EPAS1, DUOX2, PKLR, RFX3, HTATIP2, ABCA1, UBE2NL

Column: 12931_2020_1314_MOESM1_ESM.xlsx-S5-Gene_ID
Genes (214): TUBA4A, SAE1, SNRNP70, ITGAM, RPL32, DAPK2, EGLN1, EGF, NUDT2, DUOXA1, ARNT2, ARHGAP24, EDN1, PBX4, TST, OSBP2, IL1A, BLVRB, UCP2, PEA15, GABRA3, CAV1, BACH1, DR1, BAX, KAT5, EPO, ABCA3, NPY, STRADB, FXYD6, CYGB, GNA11, PLAU, FDCSP, IL6, TNF, MBL2, SFTPC, GJA1, LTA, PPARG, OTX1, TMOD1, MDH1B, ACE, GPX1, GAL3ST4, PIK3CA, BIRC5, CAT, HFE, AHSP, CNNM1, OR10X1, PDIA2, SFTPA1, PKLR, KRTAP21-2, BMPR2, CAMK2D, FANCA, SENP1, COL1A1, FGF9, AKT1, MAGEA10, HIF3A, CHGA, PTX3, ADM, CSTB, HBG2, HK2, SPP1, HBA1, PPP2CB, EPB42, TCF3, PFKM, NOTCH1, STAT5B, GMIP, EPAS1, TIMM21, ARID5B, SP1, DUOX1, MAN2B1, MBNL1, RXRA, LYLDT1, ARNT, SPRTN, MOCS3, FAM9C, GAPDH, SPTA1, MPP1, NR2F2, ASB8, GATA4, DISC1, CFTR, BHLHE40, NDST1, HBM, IFI27L1, ATP6V1E2, RFX3, ZFPM2, HSPA4, DAPK3, PRDX2, RPS7, NOS3, TCF7L2, TTLL3, RAB2A, NAGLU, PRPF40A, RARA, SPTBN1, GAB2, SUMO2, CYP17A1, SFTPB, CA1, ANGPTL4, MYBL2, IL10, HMOX1, PSMB3, ABCA1, SELENBP1, TANK, ZNRD2, DRD1, ACVRL1, SORD, RPL28, LCT, NKX2-6, KHSRP, DUOX2, ACVR1B, CYP2E1, HMOX2, ALAS2, PACC1, HYOU1, NAA10, DMTN, KIT, HBG1, CD3E, SLC4A1, PPARA, EDNRA, PTEN, RPS2, SLC2A1, SNCA, SLC2A4, CREBBP, HBB, OR6Y1, NOS2, SUSD5, LEP, HIF1AN, ARID1B, PRKAA1, GPI, POU5F1, H3C3, PSME2, CEBPG, SIPA1L2, EEF1A1, PLOD3, ANP32D, STARD3NL, HBD, HIF1A, ECE1, EDAR, CASP1, DGKK, LRRC3B, CEBPB, EP300, CDC42, BNIP3L, MRTFA, IGFBP1, TTF1, IL6ST, MT3, IQGAP1, AGTPBP1, AGPAT2, NAMPT, ENO1, TMSB4X, TH, LPAR2, H4C2, SLC25A39, IGF2, CPS1, IPCEF1, DUOXA2, DCTN2

Column: 12931_2020_1314_MOESM1_ESM.xlsx-S6-Gene_refGene
Genes (123): GAL3ST4, CPS1, HBB, BAX, AGTPBP1, PSMB3, HIF1A, IFI27L1, ZFPM2, SLC2A1, HIF1AN, TCF7L2, ARID5B, CREBBP, ABCA1, NR2F2, TCF3, RPL28, SFTPA1, SPTA1, PTX3, ARNT2, ECE1, ANP32D, ARID1B, MAN2B1, STARD3NL, GNA11, SIPA1L2, TTF1, MYBL2, HSPA4, NUDT2, HK2, SNRNP70, CDC42, SLC25A39, RXRA, TTLL3, AGPAT2, PEA15, LCT, NOTCH1, EEF1A1, ATP6V1E2, TH, PLOD3, MPP1, BNIP3L, DR1, KIT, PACC1, NAA10, IL6, EDN1, NPY, PSME2, SNCA, DGKK, CNNM1, FANCA, ITGAM, HYOU1, UCP2, ACVR1B, VEGFA, PRPF40A, NOS3, NDST1, LYLDT1, DUOX1, LEP, ABCA3, HMOX1, SP1, DUOX2, SPTBN1, PKLR, BACH1, IL10, NAGLU, H3C3, IPCEF1, HIF3A, EGLN1, DUOXA2, H4C2, RFX3, CAV1, SLC4A1, PRKAA1, AKT1, DRD1, SPP1, IL6ST, SLC2A4, PPARA, EGF, RARA, DUOXA1, PPP2CB, PLAU, SUMO2, NOS2, LRRC3B, GABRA3, CD3E, ARNT, MBL2, GATA4, NAMPT, EPAS1, PFKM, SORD, MDH1B, EP300, FGF9, ACE, HBG1, SENP1, BMPR2, GAPDH, COL1A1

Column: 12931_2020_1314_MOESM1_ESM.xlsx-S6-Gene_knownGene
Genes (123): TCF7L2, MAN2B1, HIF1A, CNNM1, RPL28, PEA15, ANP32D, NUDT2, CD3E, HMOX1, NR2F2, IL10, PPARA, KIT, TTLL3, ACVR1B, MDH1B, PKLR, BACH1, EPAS1, DUOX1, BNIP3L, EEF1A1, HK2, SNCA, STARD3NL, TCF3, DGKK, MYBL2, PFKM, SPTBN1, DUOX2, IFI27L1, RFX3, PLOD3, LEP, UCP2, SLC2A4, NAA10, ARNT, TH, MPP1, ARID1B, ZFPM2, ECE1, BAX, FANCA, AKT1, SLC25A39, EGF, TTF1, HBB, SNRNP70, SUMO2, CPS1, FGF9, GATA4, ITGAM, CDC42, ABCA3, IL6, SLC4A1, PLAU, DRD1, AGPAT2, SPTA1, CAV1, NOTCH1, PTX3, ACE, SFTPA1, PACC1, EDN1, NOS2, RARA, ATP6V1E2, IPCEF1, HYOU1, DUOXA1, VEGFA, ARID5B, ABCA1, PSMB3, RXRA, DUOXA2, MBL2, COL1A1, ARNT2, EP300, GAPDH, HSPA4, H3C3, GAL3ST4, PRKAA1, SP1, HIF1AN, NDST1, HIF3A, LYLDT1, DR1, PSME2, SLC2A1, NAMPT, DISC1, IL6ST, PRPF40A, LCT, SIPA1L2, CREBBP, NPY, PPP2CB, EGLN1, NAGLU, GABRA3, SORD, AGTPBP1, SENP1, H4C2, BMPR2, GNA11, NOS3, SPP1, LRRC3B

Column: 12931_2020_1314_MOESM1_ESM.xlsx-S6-Gene_ensGene
Genes (117): ATP6V1E2, GAPDH, KIT, PRKAA1, ACVR1B, ECE1, NOS3, HYOU1, VEGFA, CNNM1, ARID5B, HBB, DRD1, AGTPBP1, SNCA, SLC25A39, SORD, FANCA, HK2, PTX3, COL1A1, TCF7L2, ARID1B, CDC42, HIF1A, EEF1A1, SLC2A1, ABCA3, GABRA3, IFI27L1, LRRC3B, MAN2B1, PLOD3, PLAU, SNRNP70, EGLN1, TCF3, SIPA1L2, PPP2CB, BACH1, CREBBP, SENP1, SPP1, EGF, TTLL3, CD3E, PKLR, NAMPT, AGPAT2, HMOX1, MPP1, IL10, ABCA1, DUOXA1, GAL3ST4, IL6, PRPF40A, BAX, STARD3NL, AKT1, NOS2, SPTA1, EPAS1, LEP, MYBL2, PACC1, PFKM, MBL2, BMPR2, EDN1, RFX3, PSME2, NDST1, NPY, SP1, NUDT2, EP300, HIF3A, ARNT, LYLDT1, DR1, MDH1B, RARA, FGF9, TH, DUOX2, NOTCH1, HBG1, SFTPA1, DISC1, IL6ST, BNIP3L, TTF1, UCP2, RPL28, HIF1AN, HSPA4, ANP32D, ITGAM, IPCEF1, SPTBN1, SUMO2, ARNT2, PEA15, CAV1, GNA11, NR2F2, PPARA, GATA4, RXRA, NAA10, ZFPM2, DUOXA2, DUOX1, SLC2A4, CPS1, LCT

Column: 12931_2020_1314_MOESM1_ESM.xlsx-S7-Gene_refGene; 12931_2020_1314_MOESM1_ESM.xlsx-S7-Gene_knownGene
Genes (14): PSMB3, SORD, CD3E, DUOXA1, NAMPT, FANCA, TTF1, IL6, ABCA1, HYOU1, PFKM, LCT, SNCA, LYLDT1

Column: 12931_2020_1314_MOESM1_ESM.xlsx-S7-Gene_ensGene
Genes (13): TTF1, CD3E, HYOU1, PFKM, DUOXA1, FANCA, LCT, LYLDT1, IL6, SNCA, SORD, ABCA1, NAMPT

Column: 12931_2020_Article_1314.nxml--Gene
Caption: Eighteen of the PPHN-associated variants consisted of non-synonymous mutations in 14 genes; ANP3**2**  PPHN-Associated missense variants identified in the han populationANP32DC12orf54DR1DUOXA1FANCAITGAMMBL2MDH1BPFKMPLAUPTX3SIPA1L2TMEM206TTLL3
Genes (14): DUOXA1, PFKM, MBL2, MDH1B, ANP32D, FANCA, PTX3, PACC1, SIPA1L2, PLAU, TTLL3, ITGAM, DR1, LYLDT1
